Paper: PMC10081249
Source: Rummagene, which extracts columns of genes from supplementary tables. Genes are given as human symbols even where the study used another organism, and not in the table's order.

Column: media-1.xlsx-Table_4-Target_gene; media-1.xlsx-Table_5-Target_gene; media-1.xlsx-Table_12-target_gene
Caption: only 2 reads in both cases. These findings were replicated across all human tissues (**Supplementary Table 1**)
Genes (56): EFTUD2 RBM25 HNRNPC SRSF1 PCBP2 HNRNPU SUGP2 SF1 KHSRP RBM15 RPS10 MAGOH NONO EWSR1 GPKOW TIAL1 RBM22 EIF4A3 PCBP1 TARDBP SMNDC1 TRA2A EIF4G1 RAVER1 RBM39 SMN1 PUF60 BUD13 PRPF4 SF3B4 SART3 SND1 U2AF1 SNRNP200 RPS3A GEMIN5 RPS19 SF3A3 U2AF2 AQR KHDRBS1 CELF1 SRSF5 PRPF6 MATR3 DAZAP1 ZRANB2 NCBP2 PRPF8 ADAR PTBP1 FUBP1 PABPC1 PPIG QKI PSIP1

Column: media-1.xlsx-Table_6-RBP_ID; media-1.xlsx-Table_6-RBP_name
Caption: only 2 reads in both cases. These findings were replicated across all human tissues (**Supplementary Table 1**)
Genes (110): GEMIN5 TFIP11 RBM39 KHDRBS2 RBM5 KHDRBS1 RBM4 PTBP1 SMNDC1 TIAL1 EIF4A3 ZCRB1 HNRNPD HNRNPF U2AF1 TIA1 SRSF4 RBFOX3 SRSF11 CCAR2 AKAP8L ADAR SNRPA SRSF1 STAU1 RBM14 HNRNPM SYNCRIP NCBP2 MAGOH CCNL1 SAFB HNRNPC PCBP3 FUBP1 CASC3 RBM23 RBM24 HNRNPH1 SRSF7 BUD13 SRSF9 PRPF8 FUS PTBP3 RAVER1 RBM22 RBM25 EWSR1 SF1 EFTUD2 SFPQ TRA2A PRPF6 SRSF5 RBM17 RBM47 PNN ALYREF ZNF326 SNRNP200 HNRNPA2B1 SRSF2 PUF60 ESRP1 TARDBP PRPF4 LSM4 HNRNPK MBNL1 MATR3 HNRNPL SUGP2 CCAR1 SRSF3 SF3A3 AGO2 PPP1R8 QKI CELF1 PSIP1 PCBP2 DDX5 AQR RBM15 MSI1 CDC40 RBM15B KHDRBS3 SART3 HNRNPA1 ZRANB2 SF3B4 DAZAP1 SND1 PPIG HNRNPLL PCBP1 SMN1 SNRNP70 RBM6 U2AF2 KHSRP HNRNPU SRSF10 RBFOX2 NOVA1 DDX20 SF3B1 DDX42
